Paper: PMC5287109 (part 3 of 5)
Gene lists read by software from the paper's tables and supplementary files (Rummagene). Names were converted to human gene symbols, whatever the organism studied; row order is not kept.

Column: supp_gad.290940.116_Supplemental_Table_1.xlsx-DMEM_v_MEM72_DMEM_down-TargetID
Caption: Supplemental Material
Genes (1105): AAK1, ABCF2, ABHD12, ABHD4, ABHD8, ABLIM1, ABRAXAS2, ACER3, ACP1, ACTA1, ACVR2A, ACYP2, ADAP2, ADGRL1, ADM2, AFAP1L2, AFTPH, AGPAT5, AHI1, AHR, AKAP17A, AKAP8L, AKIRIN2, ALAS1, ALCAM, ALDH1L2, ALG11, ALG2, ALKBH1, ALKBH8, AMH, AMY2A, ANGPTL4, ANKHD1, ANKRA2, ANKRD10, ANKRD12, ANKRD24, ANKRD36B, ANTXR2, ANXA1, ANXA11, ANXA2, AOC2, APOM, APPBP2, ARF4, ARHGAP23, ARHGEF1, ARHGEF2, ARID3B, ARID4A, ARID4B, ARL13B, ARL3, ARL5B, ARL8B, ARMCX3, ARMCX6, ARRDC2, ARRDC3, ARRDC4, ARSK, ASB6, ASMTL, ASNS, ASS1, ATF3, ATF4, ATG12, ATG16L1, ATP1B1, ATP6V0A2, ATP6V1E2, ATRN, ATXN1, ATXN2L, AVPR2, BBC3, BBS7, BCCIP, BCL2L10, BCL3, BCL6, BDNF, BEND7, BEST1, BET1, BEX1, BEX2, BEX4, BIK, BIRC2, BMF, BPGM, BRF2, BRSK1, BRWD1, BSPH1, BTG1, BTN2A1, BUD31, CA11, CACNA1H, CACNA1S, CADM1, CADM4, CALCOCO2, CALN1, CAMK2N1, CARS1, CASZ1, CAVIN1, CBLB, CBS, CBX4, CBX7, CCDC28A, CCL28, CCN1, CCNB1IP1, CCND1, CCND2, CCNT1, CCPG1, CCSER2, CD24, CD47, CD55, CD96, CDC14B, CDC42SE2, CDH19, CDK11A, CDK7, CDKL3, CDKN1A, CDKN2AIP, CDKN2B, CDKN2C, CDR2, CDR2L, CDS1, CEBPB, CEBPG, CEL, CELF6, CELSR3, CENPV, CERS5, CFH, CHCHD7, CHIC2, CHKA, CHMP4B, CIDEC, CIRSR, CITED2, CLCF1, CLDN1, CLDN15, CLEC2B, CLGN, CLIC4, CLIP4, CLK1, CLRN1, CMKLR2, CNBP, CNOT10, CNOT6, COG3, COL4A5, COL7A1, COQ10B, COX11, COX19, CPD, CPE, CPEB3, CPEB4, CRBN, CREG1, CRTAC1, CRTC2, CRY1, CRY2, CRYBB2, CSNK1G3, CSNK2A2, CSRNP1, CSRNP2, CST7, CSTF1, CSTF3, CTDSP2, CTH, CTNNA1, CTRB2, CUTA, CUX1, CWF19L1, CXADR, CXCL16, CXCL8, CYB561D1, CYB5D1, CYFIP2, CYP4F11, DACH1, DAGLB, DBT, DCAF10, DCAF7, DCP1A, DCUN1D3, DDAH1, DDIT3, DDIT4, DDR2, DDX39A, DDX43, DDX52, DEDD2, DEFB1, DENND4C, DENND5B, DGKD, DGUOK, DHDH, DHRS2, DIS3, DKK1, DLC1, DLG5, DLX1, DMPK, DMWD, DNAJB2, DNAJB6, DNAJB9, DNAJC25, DNAJC27, DNAL4, DNHD1, DOCK3, DPF2, DPP8, DRAM1, DRAM2, DRG1, DUSP1, DUSP5, DYNLT2B, DYRK1A, DYRK3, DYRK4, EAF1, EAPP, ECE2, EEF1A2, EFNA1, EFNB2, EGR1, EGR2, EGR3, EID2, EIF1, EIF1AD, EIF1B, EIF4A2, EIF4E3, EIF5A2, ELMOD1, ELOB, ELOVL4, ELP4, ENTPD3, EP300, EPAS1, EPB41L4A, EPHX4, EPRS1, ERRFI1, ESPNL, ESS2, ETS2, EXOC8, EXOSC1, EZR, FAM135A, FAM153A, FAM167A, FAM168B, FAM174A, FAM24B, FAT1, FBXL18, FBXO11, FBXO15, FBXO28, FBXO8, FCMR, FES, FGF9, FGFR3, FICD, FLNB, FLVCR2, FNBP4, FNIP1, FOSB, FOSL1, FOSL2, FOXC1, FOXO1, FOXO3, FOXO3B, FRRS1, FSCN1, FYTTD1, FZD3, FZD6, G3BP2, GABARAPL1, GABPB1, GAD1, GADD45A, GADD45B, GALR2, GATAD1, GBE1, GCNA, GDE1, GDF15, GEM, GFPT1, GGNBP2, GGPS1, GJC2, GKAP1, GLCCI1, GLS, GMEB1, GNAI1, GNAT2, GNG11, GNL3, GNLY, GOLGB1, GOLT1B, GOSR1, GOT1, GPC6, GPN2, GPRC5A, GPT2, GRB10, GRB2, GRM2, GSDMB, GSTM3, GSTO2, GTF2B, GTF2F1, GULP1, GYG1, H1-0, H1-2, H2AC18, H2AC19, H2AC20, H2AC25, H2AC6, H2AC7, H2BC12, H2BC5, H3-3B, H3C4, H4C14, H4C5, H4C8, HAS3, HAX1, HBEGF, HCCS, HERPUD1, HES4, HIF1A, HINFP, HIVEP1, HLA-B, HLA-E, HMGCS1, HNRNPDL, HNRNPH1, HNRNPH3, HOXC6, HSPA13, HSPA5, HYCC2, IARS1, IDH1, IDI1, IER2, IFIH1, IFRD1, IFT20, IFT22, IGFBP3, IGFBPL1, IGFLR1, IGSF5, IK, IKZF3, IL21R, IL24, IMMP1L, INHBB, INHBE, INPP1, INSIG1, INTS2, IQCB1, IRF1, IRF2BP2, IRF5, IRS1, IRX4, ISCA1, ITGB2, ITPRIP, JADE1, JAGN1, JMJD1C, JMJD6, JMY, JPH2, JPT1, JUN, JUP, KATNAL2, KBTBD11, KCND1, KCNG1, KCNH8, KCNJ2, KCNK12, KCTD10, KCTD13, KCTD5, KDM5B, KHDC4, KHNYN, KIAA1191, KIF21A, KIZ, KLF10, KLF11, KLF12, KLF4, KLF5, KLF6, KLF9, KLHDC10, KLHL2, KLHL21, KLHL24, KLHL28, KLHL3, KLK6, KRT10, KRT80, KRT81, KRT86, LACTB2, LAMB3, LARP1B, LARP6, LATS2, LBH, LCLAT1, LCP1, LDLR, LEAP2, LEMD1, LEMD2, LEMD3, LETMD1, LGALS7B, LGALS8, LHX3, LHX8, LIAS, LIMCH1, LIN37, LIN7B, LMAN1, LMTK1, LPAR6, LRBA, LRRC1, LRRC23, LRRC37B, LSM8, LSP1, LTN1, LTO1, LY6G5C, LYRM1, LZTFL1, MAFF, MAGOH, MAP1B, MAP1LC3B, MAP2K3, MAP3K14, MAP3K20, MAP3K3, MAP4, MAPKAPK2, MATR3, MAU2, MBNL2, MCFD2, MCL1, MCOLN3, MCPH1, MED10, MED29, MEF2A, MEF2D, MEIG1, MESP1, METTL2A, MEX3A, MEX3B, MFSD6, MICB, MID1IP1, MIDN, MIEF1, MKLN1, MKNK2, MMP23B, MMP25, MNAT1, MOSPD1, MPZL1, MRFAP1L1, MRPL21, MRPL43, MRPS21, MRPS22, MRPS31, MSC, MSMO1, MSX2, MTF1, MTHFD2, MTHFD2L, MTMR11, MTMR9, MTO1, MTRF1, MTX3, MX1, MXD1, MYOF, N4BP2L2, NACA2, NAMPT, NAPB, NBPF10, NBPF20, NBPF8, NCEH1, NCOA3, NCOA7, NDRG1, NEDD4, NFAT5, NFIL3, NGDN, NGRN, NIPA1, NIPBL, NKAP, NKX3-1, NME7, NMNAT2, NNMT, NOL9, NPC1L1, NPFFR2, NPTX1, NPTX2, NPY5R, NR1D2, NR2F1, NR3C2, NRIP3, NRP1, NUAK1, NUB1, NUFIP1, NUFIP2, NUP58, NUPR1, OGFOD1, ORMDL1, OSBP, OSBPL10, OSBPL6, OSGIN2, OTUD1, OVGP1, P2RY11, PABPC5, PALD1, PANX2, PAQR3, PARD6A, PARP14, PARP6, PCF11, PCGF2, PCGF6, PCK2, PCMTD1, PCMTD2, PDE4D, PDE6G, PDRG1, PDX1, PDXK, PELI1, PER2, PGM2L1, PGS1, PHF2, PHF21A, PHF21B, PHF5A, PHGDH, PHLDA1, PHLDA2, PIM3, PINX1, PIP4P1, PKD1, PKN1, PKNOX1, PLA2G10, PLA2G4C, PLAC8L1, PLD3, PLD6, PLEKHA3, PLEKHH2, PLPBP, PLPP3, PLRG1, PLS1, PMAIP1, PMEPA1, PNPLA4, PNRC2, POFUT2, POLR1B, POLR1H, POLR2A, POLR3A, POLR3F, POU2F1, POU4F1, PPBP, PPIA, PPP1R13B, PPP1R15A, PPP1R16A, PPP1R18, PPP1R9A, PPP2R2A, PPP2R2C, PPP3R1, PREPL, PRICKLE2, PRKAB1, PRKAB2, PRKAR1A, PRNP, PRPF3, PRPF6, PRPH, PRSS53, PSAT1, PSMA7, PSPC1, PTPDC1, PTPN2, PTPRN, PUM1, PYCR1, RAB18, RAB21, RAB22A, RAB31, RAB33B, RAB3GAP2, RAB5A, RAB6B, RAB7B, RABGGTB, RABL3, RAE1, RANBP6, RAPH1, RARA, RASD1, RASGRP1, RASSF1, RASSF2, RASSF5, RB1, RBBP5, RBM12B, RBM18, RBM27, RBM4, RBM42, RCAN1, RCAN2, RDH10, REEP1, REEP2, REG3G, RELB, REPS2, RFK, RFPL4A, RGS2, RHBDD2, RHOB, RILPL2, RIOK3, RLF, RNF103, RNF114, RNF167, RNF180, RNF41, RNF6, RP2, RP9, RPAP2, RPF2, RPL17, RPL28, RPL37, RPL9, RPRD1A, RPRD2, RPS19BP1, RRAGB, RRAS2, RRM2B, RRN3, RSBN1, RSF1, RSL24D1, RTN3, RUNDC3B, RUNX1, RWDD1, RYBP, S100A13, S100A16, SACK1F, SALL1, SAP18, SAP30BP, SAT2, SATL1, SAV1, SBDS, SBK1, SC5D, SCAND1, SCG5, SCNM1, SCRG1, SDC2, SDC4, SEC13, SEC24A, SEC24D, SEC61A2, SEH1L, SEL1L3, SELENOK, SEMA6B, SERF2, SERP1, SERPINB8, SERTAD1, SETD5, SETX, SF3A1, SGF29, SGTA, SGTB, SH3GL2, SHBG, SHISAL1, SIKE1, SIPA1L3, SIRT1, SIRT4, SIX4, SKP1, SLC1A5, SLC22A23, SLC22A5, SLC25A24, SLC25A3, SLC25A36, SLC25A38, SLC2A3, SLC30A3, SLC30A5, SLC31A1, SLC38A2, SLC38A9, SLC3A2, SLC44A3, SLC45A4, SLC5A10, SLC7A11, SLC7A9, SLC8A2, SLC9A8, SLCO3A1, SLFN5, SLIT2, SLTM, SLU7, SMAP1, SMG1, SMOX, SNIP1, SNRNP200, SNRNP40, SNRPD3, SNRPN, SNURF, SNX16, SNX22, SNX6, SOCS2, SON, SORCS1, SOST, SOX8, SP2, SPAST, SPATA31C1, SPATA7, SPHK1, SPINK1, SPOCD1, SPOCK1, SPRN, SPRR1A, SPRR2D, SPRR2F, SPRY4, SPTLC1, SPTY2D1, SRP54, SRSF8, STIM1, STK26, STK38, STK40, STRBP, STRC, STYXL1, SUPT20H, SUPT4H1, SUPT5H, SV2B, SYF2, SYP, SYT11, TAF12, TAF13, TANK, TAPT1, TBC1D20, TBCC, TBL1XR1, TCEA1, TCEAL2, TCERG1L, TDG, TEF, TFB2M, TGIF1, THAP10, THUMPD2, TICAM2, TIPARP, TJP1, TLCD4, TLE2, TMEM154, TMEM158, TMEM167B, TMEM170B, TMEM185A, TMEM209, TMEM217, TMEM222, TMEM39A, TMEM41B, TMEM79, TMEM89, TMEM91, TMEM97, TMF1, TNC, TNFRSF10B, TNFRSF12A, TNFSF13B, TNPO1, TNRC6A, TOX2, TP53BP2, TP53INP2, TP53RK, TPD52L2, TPRG1L, TRAPPC10, TRAPPC2, TRAPPC6B, TRIAP1, TRIB3, TRIM23, TRIM25, TRIM38, TRIM39, TRIM4, TRIM5, TRIM56, TRIM73, TRIM8, TRIM9, TRMT10B, TRMT13, TRMU, TRPM8, TRUB1, TSC22D1, TSC22D3, TSN, TSPAN13, TSPYL2, TSPYL6, TTC13, TTC14, TTC32, TTC33, TTLL3, TTYH1, TUBA4A, TUBB2B, TUBE1, TUG1, TVP23B, TXNIP, TXNL4B, TXNRD1, TYW1B, UBA52, UBC, UBE2A, UBE2D2, UBE2H, UBE2L3, UBE2W, UBR4, UBXN2B, UBXN7, UFD1, UFM1, UGT1A3, UHRF2, ULBP2, UPK1A, UPP1, UQCC1, UQCRB, USP33, USP36, UTP14C, UTY, UXT, VAMP2, VCF2, VCX2, VCY, VCY1B, VEGFA, VEZF1, VHL, VPREB3, VPS13B, VPS37D, VPS45, VPS4B, WAPL, WARS1, WBP1, WDR20, WDR35, WDR37, WDR45B, WDR47, WDR73, WHAMM, WHR1, WIPI2, WNK4, WTAP, WWC3, XBP1, XPOT, YARS1, YIPF1, YIPF5, YIPF6, YJU2B, YOD1, YPEL4, YPEL5, YRDC, YTHDC1, ZBTB20, ZBTB21, ZBTB34, ZBTB7A, ZBTB8A, ZCCHC8, ZDHHC11, ZDHHC18, ZFAND2A, ZFAND3, ZFP36, ZFP36L1, ZFPL1, ZHX2, ZIC2, ZMAT5, ZMYM2, ZMYM5, ZNF14, ZNF143, ZNF175, ZNF177, ZNF182, ZNF200, ZNF211, ZNF213, ZNF264, ZNF331, ZNF365, ZNF419, ZNF425, ZNF426, ZNF430, ZNF473, ZNF490, ZNF573, ZNF585A, ZNF615, ZNF621, ZNF622, ZNF626, ZNF644, ZNF721, ZNF75D, ZNF77, ZNF770, ZNF777, ZNF791, ZNF800, ZNF830, ZNF875, ZRSR2, ZSCAN16, ZSCAN9, ZSWIM4, ZSWIM6, ZYX

Column: supp_gad.290940.116_Supplemental_Table_1.xlsx-DMEM_v_MEM72_DMEM_up-TargetID
Caption: Supplemental Material
Genes (1094): AARS2, AASS, ABCB10, ABCB6, ABCC2, ABCC4, ABI2, ACAD9, ACCS, ACOX3, ACSBG1, ACTR1B, ACY1, ADAM23, ADD3, ADGRG1, ADI1, ADORA1, ADSL, AGAP3, AGTPBP1, AHCY, AKAP12, ALDH16A1, ALDH1B1, ALDH7A1, ALG3, ALG9, AMDHD2, ANKDD1A, ANKRD16, ANKRD33, ANKRD39, ANKRD9, ANKS1A, ANLN, ANTKMT, ANXA6, APEH, APH1B, APOLD1, APOO, APRT, ARAP3, ARL17B, ARL4C, ARNT2, ARRB1, ASAH1, ASB4, ASB9, ASF1B, ASH2L, ASIC1, ASPM, ASTN2, ASXL1, ATAD2, ATAD3A, ATP10A, ATP10B, ATP2B4, ATP5F1D, AURKA, AURKB, AVEN, B4GALNT1, B4GALT7, B9D1, BACE2, BAIAP2L2, BAMBI, BARD1, BAX, BCAN, BCAP29, BCAS3, BCHE, BCKDHA, BCKDHB, BCKDK, BCL11A, BCL2, BCL2A1, BDH1, BEX1, BIRC5, BIRC7, BLM, BNC2, BOK, BOLA2, BOP1, BRCA1, BRD9, BRI3BP, BTD, BUB1, BUB1B, BUB3, BZW2, C1QTNF6, C1QTNF9B, C2CD5, CA14, CALML4, CAPG, CAPN3, CAPS, CARHSP1, CARMIL1, CBR3, CBX3, CCDC138, CCDC28B, CCDC34, CCDC88A, CCNA2, CCNB1, CCNB2, CCNE1, CCNE2, CCNF, CCNG1, CD151, CD200, CD320, CD83, CDC16, CDC20, CDC25A, CDC25B, CDC25C, CDC45, CDC7, CDCA2, CDCA3, CDCA4, CDCA5, CDCA7, CDCA7L, CDCA8, CDK10, CDK12, CDK18, CDK2, CDK5R1, CDK9, CDKN3, CDT1, CEACAM1, CENPA, CENPE, CENPF, CENPH, CENPI, CENPK, CENPL, CENPM, CENPN, CENPO, CENPP, CENPT, CENPU, CEP55, CEP78, CHAF1A, CHAF1B, CHCHD10, CHCHD5, CHCHD6, CHD1L, CHEK1, CHKB, CHMP6, CHRNA5, CHST12, CHST14, CHSY3, CHTF18, CIB2, CINP, CIP2A, CKAP2, CKAP2L, CKS2, CLCC1, CLDND2, CLN6, CLYBL, CNPY4, CNTNAP1, COA3, COBL, COMMD10, COMTD1, COPS6, COQ2, COQ3, CORO1B, CPN1, CPNE1, CPTP, CPVL, CRACD, CRTAP, CRYAB, CRYL1, CSE1L, CSK, CSPG4, CSTF3, CTCFL, CTLA4, CTPS1, CTSC, CTSV, CTTN, CXCL1, CXXC5, CYB561D2, CYFIP1, CYP27A1, D2HGDH, DAAM2, DAB2, DARS2, DAZ4, DBN1, DBNL, DCLK1, DCPS, DCT, DCTN1, DDX56, DEAF1, DEF8, DEPDC1, DEPDC1B, DESI1, DFFA, DGAT1, DGKQ, DHRS13, DIAPH2, DIAPH3, DIPK1A, DIPK1B, DLGAP5, DLX5, DNAJC14, DNAJC17, DNASE2B, DNM1L, DNMT1, DOCK10, DOCK7, DPP7, DPYSL3, DSCC1, DTL, DUS3L, DUSP10, DUSP22, DUT, DYNC1I1, DYNC2I2, E2F2, EBPL, ECM1, ECT2, EDNRB, EEF1B2, EEF2K, EEF2KMT, EEIG2, EIF3K, ELAC2, ELOA, ELOVL2, EMG1, EMILIN2, EML3, ENDOD1, ENG, ENOSF1, EPB41L2, EPHA3, EPHX2, EPS15L1, ERBB3, ERCC6L, ESCO2, ESPL1, EXO1, EXOC7, EXOSC4, EXTL3, F12, FABP5, FABP7, FAH, FAHD2A, FAHD2B, FAM124A, FAM167B, FAM174B, FAM177A1, FAM86B1, FAM89A, FANCB, FANCD2, FANCE, FANCG, FANCI, FANCL, FAR2, FARP1, FARSA, FBLN1, FBXL2, FBXL6, FBXL7, FBXO2, FBXO5, FEN1, FGD1, FHOD1, FIBP, FIGNL1, FKBP1A, FMNL2, FOXM1, FOXRED1, FOXRED2, FRMD6, FSTL1, FUT8, FXYD6, FZD7, G6PC3, GABRA5, GALE, GALK1, GALNT11, GALNT2, GALT, GAMT, GAPDHS, GAS1, GATD1, GBA1, GCAT, GCDH, GCNT2, GCNT3, GCSH, GEMIN4, GGH, GINS2, GINS4, GJB1, GLDC, GMNN, GMPPA, GMPPB, GMPR, GNB4, GNPTAB, GOLGA7B, GOLM1, GOSR2, GPAA1, GPATCH2, GPM6B, GPR19, GPRC5B, GPS1, GPSM2, GRAMD4, GRWD1, GSTM1, GSTO1, GSTZ1, GTF2H4, GTF2IRD2B, GTF3C6, GTSE1, GYG2, GYPC, GYS1, HACD1, HACL2, HADH, HAGHL, HAUS1, HAUS4, HAUS7, HAUS8, HDHD3, HECTD3, HELLS, HEMK1, HERC2, HES6, HEXD, HIBCH, HJURP, HMBS, HMGB2, HMGN2, HMMR, HNRNPA1, HNRNPA2B1, HNRNPAB, HNRNPD, HOMER2, HPGD, HPS4, HSD17B11, HSPA6, HYAL2, IAH1, ID1, ID2, ID3, IDH2, IDH3G, IFI27L2, IFI44, IFT122, IFT38, IGFBP1, IGFBP5, IGSF11, IGSF3, IMMT, IMPA2, IMPDH2, INCENP, INO80B, INPP4B, INTS1, IPO13, IPO4, IPO9, IRF4, ISM1, ITFG2, ITGA9, ITGB1BP1, ITGB3BP, ITPKA, ITPKB, IVD, IVNS1ABP, KANK1, KANK2, KAT2B, KATNB1, KCNIP3, KCNN2, KCTD12, KDELR3, KHSRP, KIF11, KIF14, KIF15, KIF17, KIF1C, KIF20A, KIF22, KIF23, KIF2C, KIF4A, KIFC1, KIT, KLF15, KLHDC4, KNTC1, KRABD3, KREMEN2, KRT27, KRTAP19-1, KYAT1, KYAT3, LAMA1, LAMA4, LARS2, LDHA, LDLRAD3, LFNG, LGALSL, LHPP, LIG1, LIG3, LIX1L, LMF2, LMNB1, LOC730098, LONRF1, LPCAT3, LRP8, LRR1, LRRC45, LRRFIP2, LSAMP, LSM5, LUM, LXN, LYST, LZTS1, MACROD1, MAD2L1, MAP3K11, MAP3K6, MAP4K2, MAP7, MAPK12, MAPK4, MAPK7, MAPK8IP2, MAPKAPK3, MARCKSL1, MAVS, MC1R, MCCC1, MCF2, MCM10, MCM2, MCM3, MCM4, MCM5, MCM6, MCM7, MCM8, MCRS1, MEA1, MED12, MED22, MED25, MELK, MELTF, MERTK, METRN, METTL1, MGMT, MICAL1, MIPEP, MITF, MLANA, MLLT11, MLPH, MMACHC, MND1, MNS1, MOB3B, MOCS1, MREG, MRPL11, MRPL12, MRPL15, MRPL23, MRPL27, MSH2, MSI2, MSRB1, MT1X, MTFMT, MTFP1, MTHFD1, MTMR4, MTX1, MUTYH, MYC, MYH10, MYO10, MYO18A, MYO19, MYO1A, MYO5A, MYO9B, NAA38, NABP1, NACC2, NAGLU, NAPRT, NARS2, NASP, NAT14, NAV2, NBL1, NCALD, NCAPD2, NCAPD3, NCAPG, NCAPG2, NCAPH2, NCKAP5, NDC80, NDST2, NDUFA7, NDUFAF3, NDUFB1, NDUFV3, NECAB3, NEDD9, NEK1, NEK2, NHP2, NIN, NIPSNAP2, NIT2, NLGN1, NME4, NOL3, NOP16, NPM3, NQO2, NRBP2, NRP2, NT5C, NTHL1, NUDT1, NUDT15, NUDT16, NUDT18, NUDT22, NUDT6, NUF2, NUP155, NUP205, NUP93, NUP98, NUSAP1, OAS3, OCA2, OGDHL, OGG1, OIP5, OLFM1, OMA1, ORC6, OSGEP, P2RX6, P3H3, PA2G4, PABIR2, PACSIN3, PAFAH1B3, PAQR4, PAQR8, PARD6G, PARP1, PARVB, PBK, PCBP4, PCDH7, PCLAF, PCNA, PCOLCE2, PCSK7, PCYT2, PDCD2, PDE3A, PDGFD, PDHB, PDK3, PDLIM7, PDSS1, PEMT, PFAS, PFKL, PFKM, PGM1, PGP, PHACTR1, PHF19, PHF23, PHKB, PHLDB2, PHTF1, PI15, PI4KB, PIGQ, PIK3C2B, PIK3CD, PIK3R2, PIMREG, PIP4P2, PIR, PKMYT1, PKN3, PKNOX2, PLA1A, PLA2G4A, PLAT, PLCG1, PLD1, PLEKHG3, PLEKHH1, PLEKHO2, PLK1, PLK4, PLP1, PLSCR1, PLSCR3, PLTP, PLXNA1, PLXNC1, PMF1, PMPCA, PNKD, PNKP, POC1A, POLA2, POLD1, POLD2, POLE2, POLQ, POLR2I, POLR2L, POLR3C, POLR3G, POLR3K, POMGNT1, POP1, POP5, POU3F1, PPAN, PPDPF, PPEF1, PPIC, PPP2R2D, PRAG1, PRC1, PREP, PRIM1, PRKCD, PRKCH, PRKD3, PRMT1, PRMT6, PROCR, PRORP, PRPS2, PRR11, PRR3, PRR5, PSEN2, PSMA2, PSMB10, PSMB6, PSMD1, PSME3, PSRC1, PTGES2, PTGFRN, PTMA, PTRH1, PTTG1, PUSL1, PYCARD, QPRT, QTRT1, RAB27A, RAB32, RAB38, RACGAP1, RAD51AP1, RAD51D, RAD54L, RANBP1, RASA3, RBBP9, RBMX, RCAN3, RDH13, RECQL4, RELL2, RENBP, RER1, RFC2, RFC3, RFC5, RFX5, RFXANK, RGL1, RGS1, RGS12, RGS20, RHBDF2, RHOT2, RIPK4, RLBP1, RMI1, RMND5B, RNASEH2A, RNF144A, RNF19A, RNF213, RNF31, ROBO2, ROPN1, ROPN1B, RPL13, RPL14, RPL23A, RPL8, RPS26, RPS6KA4, RPS6KA5, RPUSD3, RPUSD4, RRBP1, RRM1, RRM2, RRP1, RRP7A, RTKN, RTN4, RTP4, RUMY4, RUSC1, RUVBL2, SACK1D, SARS2, SASS6, SCARB1, SCLY, SEMA5A, SEMA6A, SERINC5, SERPINF1, SESTD1, SETDB2, SGCD, SGO1, SGO2, SGSH, SGSM2, SH3GLB2, SHCBP1, SHPK, SHTN1, SIDT2, SIGMAR1, SIRPA, SKA1, SKP2, SLC11A2, SLC12A2, SLC19A1, SLC19A3, SLC24A5, SLC25A1, SLC25A10, SLC25A11, SLC25A13, SLC25A15, SLC25A16, SLC25A6, SLC26A4, SLC27A3, SLC29A1, SLC2A1, SLC2A4RG, SLC2A6, SLC33A2, SLC37A4, SLC38A10, SLC38A6, SLC39A11, SLC43A3, SLC45A2, SLC5A6, SLC67A1, SLC7A2, SLX1A, SLX4, SMARCA1, SMARCD2, SMC2, SMC4, SMPD2, SMPDL3A, SMYD3, SMYD4, SNAI2, SNAP25, SNRNP25, SNRNP35, SNUPN, SNX10, SNX21, SNX5, SNX8, SORBS1, SORD, SOX10, SOX13, SPACA6, SPARC, SPATS1, SPC24, SPC25, SPCS3, SPDL1, SPG7, SPIDR, SPIN4, SPIRE2, SPP1, SPRYD4, SRGN, SRI, SRM, SRPX, SRSF1, SRSF2, SRSF7, SSBP4, SSX1, SSX3, ST3GAL4, ST3GAL6, ST6GAL1, ST6GALNAC4, ST8SIA1, STARD5, STAU2, STEAP1, STEAP3, STIL, STK25, STK32B, STK39, STMN1, STUB1, STX7, STXBP6, SUCLG2, SULT1A1, SULT1A2, SULT1A3, SULT1A4, SUV39H1, SYDE1, SYNGR1, TACC3, TAF1C, TAX1BP3, TBC1D10B, TBC1D16, TBC1D7, TBCD, TCF25, TCIRG1, TCN1, TDP1, TDRD7, TEAD2, TEAD4, TESK2, TF, TFAP2A, TFF3, TGM2, THOC6, TIGD5, TIMELESS, TIMP2, TIPE1, TIPIN, TK1, TLNRD1, TM4SF18, TMC6, TMED1, TMEM120A, TMEM132A, TMEM141, TMEM160, TMEM164, TMEM175, TMEM177, TMEM198, TMEM201, TMEM51, TMOD2, TMPO, TMSB15A, TNFAIP3, TNFRSF14, TNS1, TOMM40L, TOP1MT, TOP2A, TP53TG3, TPCN2, TPX2, TRAF3IP2, TRAP1, TRIM28, TRIM32, TRIM51, TRIM63, TRIOBP, TRIP13, TROAP, TRPM1, TRPT1, TRPV2, TSKU, TSPAN10, TSPAN14, TSPO, TTC12, TTC27, TTC31, TTF2, TTK, TTLL12, TTYH2, TTYH3, TUB, TUBA1A, TUBA1C, TUBA3D, TUBB, TUBB2A, TUBB3, TUBB4B, TUBG1, TUBGCP6, TXN2, TYMS, TYRP1, TYW2, UAP1L1, UBA7, UBE2C, UBE2T, UBL7, UBR7, UBTF, UBXN11, UCK2, UCKL1, UGCG, UHRF1, UNG, UNK, UNKL, USP13, USP48, USP5, VARS1, VCP, VEGFB, VEPH1, VPS26B, VPS28, VRK1, VWA8, WDFY1, WDFY2, WDR13, WDR4, WDR55, WDR72, WDR77, WDR91, WFDC1, XPNPEP1, XPO1, XRCC3, XYLB, ZBTB25, ZBTB42, ZDHHC12, ZDHHC16, ZFYVE16, ZFYVE19, ZMYM3, ZNF142, ZNF226, ZNF518B, ZNF589, ZNF689, ZNF703, ZNRD2, ZWILCH, ZWINT

Column: supp_gad.290940.116_Supplemental_Table_1.xlsx-MEM6_v_MEM_24_MEM6_up-TargetID
Caption: Supplemental Material
Genes (1025): ABCB6, ABCC2, ABCC4, ABHD11, ACAA1, ACAD9, ACAT2, ACCS, ACD, ACOX3, ACP5, ACSBG1, ACY1, ACYP1, ADA, ADAM23, ADCK5, ADD3, ADI1, ADSL, AGBL5, AGTRAP, AKAP7, ALDH1A1, ALDH1A3, ALDH7A1, ALG9, AMDHD2, AMOT, AMY1B, ANGPTL2, ANKRD16, ANKRD39, ANKRD9, ANKS1A, ANKS1B, ANLN, ANTKMT, ANTXR1, ANXA4, ANXA6, APEH, APH1B, APOBEC3B, APOLD1, APOO, ARHGEF6, ARL6IP6, ARMC9, ARNT2, ASAH1, ASB7, ASB9, ASF1B, ASH2L, ASIC1, ASPH, ASPM, ATAD2, ATAD3A, ATG3, ATM, ATOH8, ATP10A, ATP10B, ATP2B4, ATP5F1D, ATP6V0A4, AURKA, AURKB, AVEN, B9D1, BAIAP2L1, BAIAP2L2, BARD1, BAX, BCAN, BCAS3, BCKDHA, BCKDHB, BCKDK, BCL11A, BCL2A1, BIRC5, BIRC7, BLM, BNC2, BOLA2, BOP1, BPHL, BRCA1, BRD9, BRI3BP, BUB1, BUB1B, BZW2, C1QTNF6, CA14, CABIN1, CACHD1, CALD1, CAPN3, CAPS, CARHSP1, CBR3, CBR4, CBX3, CC2D1B, CCDC138, CCDC24, CCDC34, CCDC71, CCDC88A, CCNA2, CCNB1, CCNB2, CCNE1, CCNE2, CCNF, CCNG1, CD151, CD200, CD83, CDC16, CDC20, CDC25A, CDC25B, CDC25C, CDC45, CDC7, CDCA2, CDCA3, CDCA4, CDCA5, CDCA7, CDCA7L, CDCA8, CDK10, CDK12, CDK2, CDK5R1, CDK5RAP3, CDKN3, CDT1, CEACAM1, CEMIP2, CENPA, CENPE, CENPF, CENPH, CENPI, CENPK, CENPM, CENPN, CENPQ, CENPU, CEP104, CEP295, CEP55, CEP78, CFAP36, CFAP74, CHAF1A, CHAF1B, CHCHD10, CHCHD5, CHCHD6, CHD1L, CHEK1, CHMP6, CHRNA5, CHST14, CHSY3, CHTF18, CIP2A, CKAP2, CKAP2L, CKLF, CLCC1, CLN6, CLYBL, CNPY4, CNTNAP1, COA3, COMMD4, COPS6, COQ2, COQ3, COX20, CPN1, CPVL, CRACD, CRTAP, CRYL1, CRYZ, CSE1L, CSTF3, CTCFL, CTLA4, CTNNBIP1, CTNS, CTPS1, CTSC, CTSK, CTSV, CTTN, CUTC, CXCL1, CYB5R1, CYP20A1, CYP27A1, D2HGDH, DAAM2, DAB2, DACT1, DARS2, DBNL, DCAF4, DCK, DCLK1, DCPS, DCT, DCTN1, DDX11, DDX46, DEF8, DEPDC1, DEPDC1B, DERA, DESI1, DGAT1, DGCR6, DGCR6L, DGKQ, DHFR, DHTKD1, DIAPH2, DIAPH3, DIPK1A, DIPK1B, DLGAP5, DLX5, DNAH14, DNASE2B, DNMT1, DOCK10, DOCK7, DONSON, DPP3, DPYSL3, DRC4, DSCC1, DSTYK, DTL, DUSP22, DUT, DYNC1I1, DYNC2I2, E2F2, E2F7, EBPL, ECM1, EDNRB, EEF1B2, EEF2K, EEF2KMT, EEIG2, EIF3K, ELOVL2, EMG1, EML3, ENAH, ENC1, ENG, ENOSF1, ENPP2, EPB41L3, EPHA4, EPS15, EPS15L1, ERBB3, ERCC6L, ERGIC1, ESCO2, ESPL1, ETV3, EXO1, EXOSC4, EZH2, F12, FAABTP, FABP7, FAH, FAHD2A, FAHD2B, FAM161A, FAM167B, FAM174B, FAM234A, FAM86B1, FAM89A, FANCB, FANCD2, FANCE, FANCG, FANCI, FANCL, FARP1, FBLN1, FBXL2, FBXL6, FBXL7, FBXO2, FBXO5, FCRLA, FCRLB, FEN1, FGD1, FGF13, FIBP, FIGNL1, FLII, FMN2, FMNL2, FNBP1L, FOXM1, FOXN3, FOXRED1, FOXRED2, FRMD6, FSD1, FSTL1, FXYD6, G6PC3, GAB2, GAD1, GALNT11, GAMT, GAPDHS, GAS1, GBA1, GBP2, GCA, GCAT, GCDH, GCNT2, GCNT3, GCSH, GGCT, GGH, GINS2, GINS4, GJB1, GK, GK5, GM2A, GMNN, GMPPB, GMPR, GNPTAB, GNPTG, GOLGA7B, GOSR2, GPM6B, GPR37, GPSM2, GRAMD4, GREB1, GSDME, GSS, GSTM1, GSTO1, GSTZ1, GTF3C6, GTSE1, GXYLT1, GYG2, HACL2, HADH, HAGHL, HAUS1, HAUS4, HAUS7, HAUS8, HEMK1, HERC2, HES6, HEXD, HIBCH, HINT2, HINT3, HJURP, HK2, HMGB1, HMGB2, HMGN2, HMGN3, HMMR, HNRNPA2B1, HNRNPAB, HNRNPD, HNRNPL, HNRNPU, HOMER2, HOXC4, HPGD, HPS1, HPS4, HSBP1, HSD17B11, HSDL2, IAH1, ICAM3, IDH2, IFFO1, IFNAR2, IFT38, IFT81, IGFBP5, IGSF11, IGSF3, ILF3, IMMT, IMPA2, INCENP, INPP4B, INPP5E, INTS1, IPO4, IPO9, IRF4, IRX6, ISM1, ISOC2, ITFG2, ITGA9, ITGB1BP1, ITGB3BP, ITK, ITPKA, ITPKB, IVD, IVNS1ABP, JMJD4, KANK1, KAT2B, KATNB1, KCTD12, KDELR3, KIF11, KIF14, KIF15, KIF17, KIF1C, KIF20A, KIF22, KIF23, KIF26B, KIF2C, KIF4A, KIFC1, KLF15, KNTC1, KREMEN2, KRT27, L3MBTL1, LAMA1, LAPTM4B, LDHA, LDLRAD3, LGMN, LIG1, LMF2, LMNB1, LNPK, LONRF1, LPCAT3, LRATD2, LRGUK, LRP8, LRR1, LRRCC1, LRRFIP2, LSAMP, LUC7L3, LUM, LXN, LYPLA1, LYRM2, LZTS1, MAD2L1, MAP3K11, MAP3K6, MAP4K2, MAPK12, MASTL, MC1R, MCC, MCCC1, MCM10, MCM2, MCM3, MCM4, MCM5, MCM6, MCM7, MCM8, MCOLN1, MCOLN2, MCRS1, MED12, MED22, MED25, MELK, MERTK, METRN, METTL9, MGMT, MICAL1, MIPEP, MITF, MLANA, MLLT11, MLPH, MMACHC, MMP8, MND1, MNS1, MOB3B, MOCS1, MRE11, MREG, MRPL12, MRPL15, MRPL23, MSH2, MSI2, MSN, MT1F, MT1X, MTFMT, MTFP1, MTFR1, MTFR2, MTHFD1, MTUS1, MUTYH, MYBL1, MYH10, MYLK, MYO10, MYO19, MYO9B, NAA38, NADSYN1, NAE1, NAGLU, NAGPA, NAPRT, NARF, NARS2, NAV2, NBL1, NCALD, NCAPD2, NCAPD3, NCAPG, NCAPG2, NCKAP5, NDC80, NDUFAF3, NECAB3, NEDD9, NEIL3, NEK1, NEK2, NET1, NFE2L3, NFIA, NFKBIZ, NIN, NIPSNAP2, NIT2, NLGN1, NLK, NME4, NPAT, NQO2, NR2C2, NRBP2, NRROS, NTAN1, NTHL1, NUDT1, NUDT14, NUDT18, NUDT2, NUDT6, NUF2, NUP155, NUP93, NUSAP1, OCA2, ODF2, ODF2L, OGDHL, OIP5, OLFM1, OMA1, OR7A5, ORC6, OSBPL5, OSBPL9, OSTM1, P2RX6, PABIR2, PAFAH1B3, PAG1, PALLD, PANX1, PAQR4, PAQR8, PARD6G, PARP1, PARVB, PBK, PCBP4, PCDH7, PCLAF, PCNA, PCOLCE2, PCSK7, PCYT2, PDCD5, PDE3A, PDIA5, PDK3, PDLIM7, PDSS1, PEMT, PFKL, PGM1, PGP, PHACTR1, PHF19, PI15, PIGB, PIGW, PIK3C2B, PIK3R1, PIMREG, PIP4P2, PIR, PKMYT1, PKN3, PKNOX2, PLA1A, PLA2G4A, PLAAT1, PLEKHG3, PLEKHH1, PLEKHO2, PLK1, PLK4, PLOD2, PLP1, PLS3, PLSCR1, PLSCR3, PLXNA1, PMF1, PNKD, PNKP, POC1A, PODXL2, POGLUT3, POLA1, POLA2, POLD1, POLE2, POLQ, POLR2E, POLR2I, POLR3G, POLR3K, POMGNT1, POP1, PPAN, PPEF1, PPFIBP2, PPIC, PPM1H, PPM1M, PPP1CB, PPP2R5D, PRAG1, PRC1, PRIM1, PRKCH, PRKD3, PRMT1, PRMT7, PROCR, PROM1, PRPS2, PRR11, PRR5, PSG4, PSMB6, PSMC3IP, PSRC1, PTGES2, PTGFRN, PTGR2, PTRH1, PTTG1, PYCARD, PYGL, QDPR, QPRT, RAB17, RAB27A, RAB32, RAB38, RACGAP1, RAD51AP1, RAD51D, RAD54L, RAI14, RANBP1, RBBP9, RDH13, RECQL4, RENBP, RFC2, RFC3, RFC4, RFC5, RFPL2, RFTN2, RFX5, RGS1, RGS12, RGS20, RHBDF2, RHOJ, RHOT2, RIMKLB, RIPK4, RLBP1, RMI1, RNASEH2A, RNF125, RNF144A, RNF144B, RNF213, ROBO1, ROPN1, ROPN1B, RPA3, RPL13, RPL14, RPP40, RPS6KA4, RPS6KA5, RPUSD3, RRBP1, RRM1, RRM2, RRP7A, RTN4, RTN4R, RTP4, RUMY1, RUMY4, RUSC1, SAAL1, SACK1D, SACS, SAP30, SARS2, SASS6, SCARB1, SDHAF3, SEMA5A, SEMA6A, SERINC5, SESTD1, SETD6, SETDB2, SF1, SGCD, SGK3, SGO1, SGO2, SGSH, SGSM2, SH3GLB2, SH3PXD2B, SHCBP1, SHMT1, SHPK, SIDT2, SIGMAR1, SIRPA, SKA1, SKP2, SLC11A2, SLC15A4, SLC19A1, SLC22A17, SLC24A5, SLC25A1, SLC25A11, SLC25A13, SLC25A15, SLC25A40, SLC25A6, SLC26A4, SLC27A3, SLC29A1, SLC2A6, SLC33A2, SLC35F1, SLC37A4, SLC38A10, SLC39A8, SLC43A3, SLC45A2, SLC47A1, SLC49A4, SLC71A2, SLX4, SMC2, SMC4, SMPD2, SMPDL3A, SMYD3, SNAI2, SNRPA, SNX10, SNX5, SNX8, SORBS1, SORD, SPACA6, SPARC, SPATS1, SPATS2, SPC24, SPC25, SPDL1, SPG7, SPIDR, SPIN4, SRGN, SRI, SRM, SRPX, SS18L1, SSBP4, SSX1, SSX4, SSX4B, ST3GAL4, ST3GAL6, ST6GAL1, ST6GALNAC4, ST8SIA1, ST8SIA2, STARD5, STEAP1, STIL, STK25, STMN1, STOM, STOML1, STRADB, STUB1, STX7, STXBP6, SUCLG2, SULT1A3, SWAP70, SYNE2, SYNGR1, TACC3, TAF1C, TAP2, TARBP1, TBC1D14, TBC1D16, TBC1D31, TBC1D4, TBC1D7, TBCB, TBCD, TCF25, TCIRG1, TCN1, TDO2, TDP1, TDRD3, TDRD7, TEAD2, TEAD4, TESK2, TFAP2A, TFF3, TIMELESS, TIMP2, TK1, TLNRD1, TM4SF18, TMC6, TMEM106C, TMEM120A, TMEM132A, TMEM140, TMEM141, TMEM14A, TMEM160, TMEM17, TMEM175, TMEM177, TMEM201, TMEM237, TMEM97, TMOD2, TMPO, TMSB15A, TNFRSF14, TNFRSF21, TOMM40L, TOP1MT, TOP2A, TOR3A, TP53TG3, TPCN2, TPI1, TPX2, TRAF3IP2, TRIM51, TRIM62, TRIM63, TRIOBP, TRIP13, TROAP, TRPM1, TRPT1, TRPV2, TSKU, TSPAN10, TSPAN14, TSPO, TSPY1, TTC31, TTF2, TTK, TTLL4, TTYH2, TTYH3, TUB, TUBA1A, TUBB, TUBB3, TUBG1, TUBGCP5, TUBGCP6, TWF2, TYMS, TYRO3, TYRP1, UBASH3B, UBE2C, UBE2T, UBL7, UBXN11, UCHL5, UCK2, UCKL1, UFSP1, UGCG, UHRF1, UNKL, USP1, USP13, USP48, USP5, VARS1, VEGFB, VEPH1, VLDLR, VPS26B, VPS28, VRK1, VWA8, VWF, WDFY1, WDHD1, WDR4, WDR55, WDR77, WDR90, WDR91, WFDC1, XRCC3, XYLB, YIF1A, ZDHHC12, ZFAND2B, ZFYVE16, ZFYVE19, ZMYM3, ZMYND8, ZNF280D, ZNF480, ZNF518B, ZNF589, ZNF689, ZNF697, ZNF703, ZNRD2, ZWILCH, ZWINT
